Paper: PMC11998070
Source: Rummagene, which extracts columns of genes from supplementary tables. Genes are given as human symbols even where the study used another organism, and not in the table's order.

Column: ol5c00860_si_001.pdf-82-Atom_1; ol5c00860_si_001.pdf-82-Unnamed_2
Genes (6): C2 C3 C4A C5 C6 C7
